Paper: PMC8416908 (part 10 of 10)
Source: Rummagene, which extracts columns of genes from supplementary tables. Genes are given as human symbols even where the study used another organism, and not in the table's order.

Column: Table_1.xlsx-DEG_IDH-Unnamed_114
Caption: study, we select the top 10, 20, 30, 50, 100, and 150 DERs (see **Supplementary Table 1**)  Click here for additional data file
Genes (66): H1-4, AGPS, ZNF226, TOMM20L, OR51L1, SKIC3, TP73, CAB39, CD200R1L, DEFB127, PC, PLTP, RBM46, LRP8, AURKAIP1, PAPOLG, TGFBR3L, SYVN1, ATP6V1G2, KIF3B, CUL5, PET100, DYNLRB1, LAS1L, MEOX2, PCDHB7, HMX1, DYM, CLDN9, IFRD1, CPEB1, DPP6, CDC25C, CMC1, C1orf74, CENPU, TMEM63A, PPCDC, RAB40A, SORD, CYP2C18, FBXO39, PCNA, CHRDL2, KRTAP10-2, FCN1, DICER1, MFAP1, GPR68, SERTAD2, TDRD12, BTBD6, PTK2B, SV2C, MLN, MCC, RYR2, STK31, SLC35F3, SDC2, BPNT1, TMEM204, GPHA2, MSL2, TMCC3, DONSON

Column: Table_1.xlsx-DEG_IDH-Unnamed_115
Caption: study, we select the top 10, 20, 30, 50, 100, and 150 DERs (see **Supplementary Table 1**)  Click here for additional data file
Genes (69): SLC35F3, PAF1, TP73, CHRDL2, FOXN3, IFRD1, DEFB127, CMC1, KCNC3, IRX5, GPHA2, DDX50, KRTAP10-2, CXCR3, DONSON, OTUB1, HIGD1C, MLN, H1-4, MT1A, MAGI1, MEOX2, ZNF226, TMCC3, SERINC1, PPCDC, FBXO39, STK31, ZNF34, CTDSP1, TTC9B, PET100, MFAP1, GPSM2, KIR2DS4, HAPLN1, AURKAIP1, RYR2, EFCAB8, TOMM20L, SORD, ATP1B3, SOX3, AGPS, USP20, TPD52L3, IFNA13, MRPS18C, KRT20, SV2C, TMEM203, TMEM204, BPNT1, DICER1, CENPU, PCDHB7, RAB40A, TDRD12, CDC25C, NUF2, HAPSTR1, POGK, EXTL3, APH1B, TMEM132A, CPEB1, FABP12, SKIC3, ANKRD31

Column: Table_1.xlsx-DEG_IDH-Unnamed_116
Caption: study, we select the top 10, 20, 30, 50, 100, and 150 DERs (see **Supplementary Table 1**)  Click here for additional data file
Genes (69): FANK1, ALG6, AGPS, PLTP, HAPLN1, PET100, BPNT1, GPHA2, EVA1B, RYR2, KIR2DS4, TIMM10, SDC2, TMEM204, KDM1A, MAP6, MGST2, DNASE1L1, VHL, STK31, KRT20, EFNA1, CYP2S1, CXCR3, BTBD6, DONSON, FXYD7, AKNAD1, FABP12, PLEKHM2, ANKRD31, SERTAD2, CAB39, MFAP1, ARHGAP42, CDC25C, TDRD12, RAD17, CHRDL2, TTC9B, DNM1L, FCN1, DYM, MC5R, LCN1, PCNA, CCER1, USP20, SV2C, OTUB1, CMC1, ANO1, WFDC8, MSL2, H1-4, TMEM132A, MCC, FBXO39, PAPOLG, DNAI1, GPT2, TOMM20L, AURKAIP1, FOXN3, PKP1, ATP1B3, PPP1R42, ARPC2, DDX50

Column: Table_1.xlsx-DEG_IDH-Unnamed_117
Caption: study, we select the top 10, 20, 30, 50, 100, and 150 DERs (see **Supplementary Table 1**)  Click here for additional data file
Genes (61): OPLAH, ZNF226, ANKRD31, KIF3B, LRP8, TOMM20L, DICER1, CHRDL2, LCN1, USP20, CTDSP1, UTP11, TRIM52, KRT20, GPHA2, SQLE, EVA1B, PSMC3IP, TPD52L3, DDX50, TMEM204, SKIC3, AGPS, CCT6A, MT1A, CYP2C18, PET100, PRAMEF9, KRTAP10-2, ATP6V1G2, CUL5, DEFB127, ALG6, OTUB1, HAPLN1, MLN, CPEB1, TAP2, DYM, LAS1L, MCC, RYR2, SDC2, ATP1B3, SEL1L2, MC5R, DYNLRB1, EEFSEC, PLEKHM2, H1-4, TMCC3, MAP6, HEBP1, SYVN1, OR51L1, BPNT1, TMEM203, GPSM2, AURKAIP1, MEOX2, CDC25C

Column: Table_1.xlsx-DEG_IDH-Unnamed_118
Caption: study, we select the top 10, 20, 30, 50, 100, and 150 DERs (see **Supplementary Table 1**)  Click here for additional data file
Genes (53): PLEKHM2, FBXO39, AGPS, MLN, PCNA, ATP6V1G2, MC5R, LAS1L, APH1B, TMEM203, FABP12, STK31, SDC2, ZNF226, PLTP, EFCAB8, RAB40A, TP73, TMEM204, OR6C65, CTDSP1, H1-4, BPNT1, IRX5, TFAP2B, AURKAIP1, MT1A, RBM46, IFNA13, OR51L1, EML4, TTC9B, KIF3B, CUL5, TMEM63A, SKIC3, UTP11, DNAI1, OPLAH, SEL1L2, C18orf21, MEOX2, HEBP1, KDM1A, PCDHB7, GPHA2, TGFBR3L, TMEM132A, PAPOLG, PET100, WDR49, CPEB1, HAPSTR1

Column: Table_1.xlsx-DEG_IDH-Unnamed_119
Caption: study, we select the top 10, 20, 30, 50, 100, and 150 DERs (see **Supplementary Table 1**)  Click here for additional data file
Genes (67): KRTAP10-2, USP20, IFNA13, TMEM203, CMC1, H1-4, CPEB1, TDRD12, SORD, MEOX2, PAPOLG, ICAM2, ANKRD31, SERTAD2, SLC26A11, AURKAIP1, ARHGAP42, KIF3B, SYVN1, ZNF226, SV2C, PCNA, SKIC3, CHRDL2, DNAI1, DYM, UTP11, OR6C65, BEX1, LRRC2, PET100, IFRD1, PC, SDC2, DONSON, KCNC3, CDH6, STK31, KRT20, MLN, TOMM20L, OPLAH, OR51L1, TMEM204, ATP6V1G2, AGPS, BPNT1, DICER1, LAS1L, MFAP1, CENPU, PCDHB7, TRAPPC9, RAB40A, MGST2, TMCC3, SMYD1, HEBP1, TTC9B, APH1B, FBXO39, CTDSP1, PLTP, MCC, RBM46, EVA1B, CLINT1

Column: Table_1.xlsx-DEG_IDH-Unnamed_120
Caption: study, we select the top 10, 20, 30, 50, 100, and 150 DERs (see **Supplementary Table 1**)  Click here for additional data file
Genes (67): KCNC3, RBM46, CDH6, PPCDC, ARPC2, IRX5, OR51L1, SORD, TGFBR3L, EVA1B, CAB39, USP20, PET100, FANK1, KRTAP10-2, TTC5, FBXO39, KRT20, PCDHB7, TOMM20L, DICER1, SLURP1, AGPS, MCC, ZNF226, MFAP1, EFCAB8, FABP12, DYM, LAS1L, KIF3B, CPEB1, UTP11, ATP6V1G2, LRP8, MC5R, FAP, ATP1B3, MEOX2, SMG1, CTDSP1, FGD5, STK31, TTC9B, PLTP, CXCR3, FOXN3, CD200R1L, KDM1A, ARHGAP42, GPD2, ANKRD31, SDC2, MT1A, SEL1L2, C18orf21, HEBP1, IFNA13, SV2C, PAPOLG, MYSM1, IFRD1, RAB40A, MLN, SEC14L2, OPLAH, SERTAD2

Column: Table_1.xlsx-DEG_IDH-Unnamed_121
Caption: study, we select the top 10, 20, 30, 50, 100, and 150 DERs (see **Supplementary Table 1**)  Click here for additional data file
Genes (63): C18orf21, TTC5, SDC2, C1orf74, PLEKHM2, TTC9B, STK31, CAB39, SERTAD2, CHRDL2, BPNT1, OR6C65, KIF3B, MC5R, MLN, ATP6V1G2, CUL5, USP20, CENPU, FBXO39, APH1B, H1-4, TDRD12, AURKAIP1, RYR2, SKIC3, NBEA, SEL1L2, KIR2DS4, MAP6, PET100, HAPLN1, HEBP1, PAPOLG, MGST2, VHL, TMEM204, KCNC3, CYP2C18, CDH6, MCC, TPD52L3, FOXN3, SORD, POGK, RAB40A, PTK2B, FXYD7, DPP6, TMCC3, KRTAP10-2, MFAP1, MEOX2, OR51L1, BEX1, EVA1B, PKP1, FCN1, TMEM203, DICER1, ANKRD31, TGFBR3L, LAS1L

Column: Table_1.xlsx-DEG_IDH-Unnamed_122
Caption: study, we select the top 10, 20, 30, 50, 100, and 150 DERs (see **Supplementary Table 1**)  Click here for additional data file
Genes (68): DEFB127, CHRDL2, MC5R, PCDHB7, C1orf74, DYM, EXTL3, TRAPPC9, FBXO39, AURKAIP1, HNRNPA3, SLURP1, ANKRD31, CCT6A, BPNT1, TMEM204, FOXN3, TMCC3, DYNLRB1, STK31, KCNC3, FOXN1, APH1B, CDH6, GPHA2, OR51L1, EVA1B, RBM46, PET100, CTDSP1, C11orf42, PCSK2, NDN, PTK2B, PAF1, FCN1, AGPS, CMC1, DPP6, OR6C65, DNM1L, SLC34A2, PCNA, USP20, DICER1, DNASE1L1, OPLAH, FANK1, H1-4, KDM1A, TPD52L3, RAB40A, SDC2, MCC, ATP1B3, TMEM203, ZNF226, MLN, ATP6V1G2, LRRC2, CXCR3, C18orf21, TOMM20L, MFAP1, SYVN1, CD200R1L, KRTAP10-2, LAS1L

Column: Table_1.xlsx-DEG_IDH-Unnamed_123
Caption: study, we select the top 10, 20, 30, 50, 100, and 150 DERs (see **Supplementary Table 1**)  Click here for additional data file
Genes (68): IFNA13, KRT20, MLN, FBXO39, CMC1, PLEKHM2, RYR2, GPR68, CXCR3, SYVN1, KIF3B, PCYT1A, DICER1, LRRC2, GPSM2, BTBD6, CPEB1, PAPOLG, AGPS, TMEM204, SLC35F3, PCNA, ANKRD31, SKIC3, ANAPC5, PCDHB7, PAF1, OR51L1, OPLAH, CTDSP1, TGFBR3L, CD200R1L, DONSON, SERTAD2, CUL5, CENPU, LAS1L, CDH6, NDN, TDRD12, SDC2, UTP11, CYP2C18, HEBP1, TUT4, HAPLN1, PPCDC, CHRDL2, MGST2, FABP12, EEFSEC, DYM, SORD, TMEM203, TFAP2B, KCNC3, CAB39, MCC, DPP6, TMCC3, OR6C65, KIR2DS4, SP2, USP20, MEOX2, MC5R, LRP8, MFAP1

Column: Table_1.xlsx-DEG_IDH-Unnamed_124
Caption: study, we select the top 10, 20, 30, 50, 100, and 150 DERs (see **Supplementary Table 1**)  Click here for additional data file
Genes (62): DNASE1L1, PCDHB7, TUT4, FOXN1, LRP8, KRT20, KRTAP10-2, DONSON, PRMT2IP, MSL2, SV2C, KCNC3, TMEM203, PAPOLG, TMEM204, MEOX2, TRIM52, STK31, CYP2C18, EVA1B, GPHA2, ERO1A, KIR2DS4, H1-4, PTK2B, KIF3B, APH1B, FAP, DYNLRB1, DICER1, TIMM10, ATP6V1G2, RBM46, MC5R, SERTAD2, FBXO39, DEFB127, DDX50, TOMM20L, HMX1, HNRNPA3, IRX5, C18orf32, AURKAIP1, AGPS, CXCR3, HIGD1C, INTS1, OR51L1, GPSM2, OTUB1, CD200R1L, TFAP2B, CAB39, RAB40A, CSK, SLURP1, CMC1, SDC2, IFNA13, TDRD12, MCC

Column: Table_1.xlsx-DEG_IDH-Unnamed_125
Caption: study, we select the top 10, 20, 30, 50, 100, and 150 DERs (see **Supplementary Table 1**)  Click here for additional data file
Genes (63): UTP11, MEOX2, ATP1B3, TMEM204, CD200R1L, EML2, KCNC3, GPHA2, AURKAIP1, USP20, MAP6, DYM, WDR49, APH1B, DEFB127, HAPLN1, C18orf21, RBM46, MT1A, KRT20, ARHGAP42, SOX3, TRIM52, CMC1, TMEM132A, TMEM63A, SDC2, PAF1, IRX5, CLDN9, ICAM2, PLEKHM2, STK31, OR51L1, MCC, TP73, OTUB1, CSK, H1-10, CPEB1, ATP6V1G2, GPR68, KDM1A, PCDHB7, MLN, HNRNPA3, LAS1L, PAPOLG, CYP2C18, KRTAP10-2, RTL8C, FOXN3, H1-4, FAM184B, FCN1, PET100, TMEM203, SV2C, AGPS, HEBP1, CXCR3, PCNA, RAD17

Column: Table_1.xlsx-DEG_IDH-Unnamed_126
Caption: study, we select the top 10, 20, 30, 50, 100, and 150 DERs (see **Supplementary Table 1**)  Click here for additional data file
Genes (63): KCNC3, FOXN3, KRT20, KIR2DS4, TMCC3, PAPOLG, FCN1, AURKAIP1, TPD52L3, LRP8, TGFBR3L, OTUB1, DNAI1, PTK2B, GPR68, SKIC3, APOL1, BPNT1, RAB40A, STK31, MGST2, CHRDL2, DNASE1L1, DONSON, OR51L1, DEFB127, FOXN1, RYR2, MFAP1, OR6C65, NUF2, PRMT2IP, TMEM203, CPEB1, BEX1, SERTAD2, CDC25C, SEC14L6, KIF3B, AGPS, ICAM2, SYVN1, TFAP2B, GPHA2, CRYM, TMEM204, DPP6, POGK, BTBD6, PKP1, CUL5, C11orf42, IFNA13, SV2C, PCNA, TTC9B, FAM184B, SLC35F3, H1-4, CYP2C18, RAD51B, OPLAH, APH1B

Column: Table_1.xlsx-DEG_IDH-Unnamed_127
Caption: study, we select the top 10, 20, 30, 50, 100, and 150 DERs (see **Supplementary Table 1**)  Click here for additional data file
Genes (65): DONSON, CENPU, AURKAIP1, OXA1L, CDC25C, MEOX2, PKP1, TDRD12, SV2C, EXTL3, SLURP1, ATP6V1G2, CPLANE2, AKNAD1, TTC9B, SEL1L2, CMC1, TP73, GPSM2, PCNA, IRX5, AGPS, GPHA2, PLTP, APH1B, SORD, CTDSP1, SDC2, ZNF226, KRT20, C18orf21, FABP12, FOXN3, MAP6, IFRD1, ATP1B3, TMCC3, KRTAP10-2, DYM, CYP2C18, KCNJ12, TGFBR3L, RAB40A, NDN, BPNT1, FBXO39, CAB39, RBM46, MGST2, MLN, KCNC3, TMEM203, CHRDL2, TMEM204, MCC, DNAI1, SERTAD2, PAPOLG, CXCR3, TOMM20L, FCN1, CCT6A, PLEKHM2, DPP6, UTP11

Column: Table_1.xlsx-DEG_IDH-Unnamed_128
Caption: study, we select the top 10, 20, 30, 50, 100, and 150 DERs (see **Supplementary Table 1**)  Click here for additional data file
Genes (63): C11orf42, KCNJ12, RAD17, FBXO39, LAS1L, CAB39, KCNC3, USP20, FOS, PCNA, FAM184B, AGPS, MCC, AP3B1, AURKAIP1, RAB40A, ARHGAP42, TMEM204, APH1B, OR6C65, AKNAD1, SKIC3, SLC35C1, KRT20, PCDHB7, CYP2C18, TDRD12, MEOX2, GABRE, ARPC2, RBM46, RYR2, SERTAD2, TMEM203, CRYM, DPP6, MT1A, CXCR3, TP73, TTC9B, MGST2, OTUB1, ATP1B3, PAF1, BTBD6, STK31, IFNA13, SEC14L6, CENPU, TMCC3, CDC25C, H1-4, SMYD1, SMG1, CMC1, PLEKHM2, CTDSP1, SLC35F3, CHRDL2, FANK1, PAPOLG, GPHA2, OPLAH

Column: Table_1.xlsx-DEG_IDH-Unnamed_129
Caption: study, we select the top 10, 20, 30, 50, 100, and 150 DERs (see **Supplementary Table 1**)  Click here for additional data file
Genes (62): CMC1, TGFBR3L, BPNT1, DNASE1L1, C11orf42, TIGD4, CAB39, OPLAH, DPP6, PTH, CENPU, PRMT2IP, GPSM2, STK31, CD200R1L, EVA1B, MC5R, HAPSTR1, GPHA2, AURKAIP1, CDC25C, MEOX2, FABP12, IFNA13, OR6C65, ANKRD9, WDR49, H1-4, WFDC8, ATP6V1G2, USP20, APH1B, MFAP1, DICER1, ERO1A, RBM46, PAPOLG, HEBP1, KCNC3, TOMM20L, ZNF572, CHRDL2, APOL1, TTC5, KDM1A, ZNF226, SDC2, PKP1, DYNLRB1, TMEM204, CTDSP1, MGST2, KRT20, AKNAD1, ASAH2B, DEFB127, SOX3, SV2C, ARHGAP42, GPR68, FOXN3, ZNF34

Column: Table_1.xlsx-DEG_IDH-Unnamed_130
Caption: study, we select the top 10, 20, 30, 50, 100, and 150 DERs (see **Supplementary Table 1**)  Click here for additional data file
Genes (65): CTDSP1, SEL1L2, DONSON, OPLAH, MFAP1, KRTAP10-2, SMYD1, CENPU, PET100, OXA1L, RAD51B, DEFB127, LAS1L, MGST2, TTC9B, GPR68, TTC5, CD200R1L, MLN, GPHA2, TMEM204, RAB40A, FABP12, CDH6, BPNT1, TMCC3, DPP6, DDX50, TMEM132A, CAB39, FANK1, PAF1, CPEB1, TOMM20L, CLDN9, SAMD13, SMG1, C1orf74, PLTP, CCER1, IL1RAP, DYNLRB1, AURKAIP1, H1-4, KIF3B, IFNA13, C11orf42, HNRNPA3, ARHGAP42, USP20, RBM46, ARPC2, FBXO39, KCNC3, FOXN1, WFDC8, CHRDL2, ATP6V1G2, MEOX2, OR6C65, OR51L1, DNASE1L1, CDC25C, SV2C, ATP1B3

Column: Table_1.xlsx-DEG_IDH-Unnamed_131
Caption: study, we select the top 10, 20, 30, 50, 100, and 150 DERs (see **Supplementary Table 1**)  Click here for additional data file
Genes (66): MT1A, IFNA14, KDM1A, SLC25A15, SMPX, RBM46, EXTL3, AGPS, AKNAD1, PKP1, TTC9B, GPR68, RAB40A, KIF3B, LDHA, STK31, KCNC3, ADRA1D, FOXN3, DEFB127, TMEM204, SKIC3, PRMT2IP, MEOX2, H1-10, DYNLRB1, APOL1, TMEM203, C18orf32, ANO1, H1-4, CHRDL2, SDC2, CD200R1L, IFRD1, OR6C65, LAS1L, DNAI1, KRT20, LRP8, TGFBR3L, C1orf74, MFAP1, OPLAH, FCN1, BEX1, KIR2DS4, ATP1B3, KRTAP10-2, GPHA2, IFNA13, OR51L1, SERTAD2, APH1B, ARHGAP42, MOK, TOMM20L, HEBP1, MGST2, CXCR3, TUT4, DYM, SORD, USP20, CMC1, OXA1L

Column: Table_1.xlsx-DEG_IDH-Unnamed_132
Caption: study, we select the top 10, 20, 30, 50, 100, and 150 DERs (see **Supplementary Table 1**)  Click here for additional data file
Genes (60): SERTAD2, TIGD4, AURKAIP1, CHRDL2, FCN1, TGFBR3L, KIF3B, CYP2C18, KCNC3, ATP6V1G2, FAP, FXYD7, RBM46, ANKRD31, HEBP1, CLSTN1, PLEKHM2, MCC, CUL5, MEOX2, KDM1A, BEX1, APH1B, EXTL3, ARHGAP42, PRAMEF9, PTK2B, ASAH2B, PAF1, RAB40A, FABP12, EVA1B, SORD, CENPU, DYM, CAB39, CPEB1, CMC1, USP20, TMEM203, FAM184B, FOXN1, TMEM204, SV2C, OR51L1, CSF1R, IFNA13, LAS1L, C11orf42, ALG6, TPD52L3, GPR68, LCLAT1, SLC35F3, TDRD12, BTBD6, MFAP1, FBXO39, TTC9B, GPHA2

Column: Table_1.xlsx-DEG_IDH-Unnamed_133
Caption: study, we select the top 10, 20, 30, 50, 100, and 150 DERs (see **Supplementary Table 1**)  Click here for additional data file
Genes (65): FBXO39, HMX1, TGFBR3L, ARHGAP42, LRP8, GPR68, CRYM, H1-4, ATP1B3, FAM184B, BPNT1, TTC9B, RYR2, SORD, AGPS, MEOX2, KRTAP10-2, CHRDL2, FCN1, POGK, TDRD12, OPLAH, UTP11, SLC36A2, STK31, MFAP1, CPEB1, OTUB1, SOX3, RAB40A, BTBD6, AURKAIP1, TTC5, MLN, SKIC3, CPT1B, GPHA2, TOMM20L, MSL2, HIGD1C, C1orf74, OR51L1, IFRD1, CAB39, PLTP, SQLE, ANO1, PAF1, CD300LF, PCDHB7, TMEM203, TMCC3, NUF2, APH1B, TPD52L3, SERTAD2, CD200R1L, TIGD4, KCNC3, TP73, FOXN3, TMEM204, POLR2L, DYM, SLC35F3

Column: Table_1.xlsx-DEG_IDH-Unnamed_134
Caption: study, we select the top 10, 20, 30, 50, 100, and 150 DERs (see **Supplementary Table 1**)  Click here for additional data file
Genes (62): PLTP, PAPOLG, HMGCL, STK31, OPLAH, HAPLN1, TTC5, GRIN3B, RBM46, SYVN1, RAD51B, EMP3, RAB40A, SDC2, LRRC2, SKIC3, PRAMEF9, HEBP1, AGPS, KRTAP10-2, IRX5, SP2, ATP6V1G2, SMG1, TGFBR3L, FOXN1, CAB39, DONSON, TMCC3, MFAP1, FOXN3, BTBD6, USP20, CMC1, GPR68, MEOX2, TTC9B, HS3ST6, TMEM204, DICER1, CPEB1, TCEANC, DYM, PIH1D2, SORD, AURKAIP1, CHRDL2, HNRNPA3, PRMT2IP, KIF3B, BPNT1, OR6C65, KCNC3, CD200R1L, SMC1A, RYR2, LAS1L, SLURP1, KDM1A, CENPU, NMNAT1, KRT20

Column: Table_1.xlsx-DEG_IDH-Unnamed_135
Caption: study, we select the top 10, 20, 30, 50, 100, and 150 DERs (see **Supplementary Table 1**)  Click here for additional data file
Genes (67): DICER1, ZNF226, FABP12, GPSM2, PCNA, HNRNPA3, GPR68, CDC25C, DEFB127, ICAM2, CHRDL2, TMEM70, SMG1, SEMA3F, CDH1, FAM184B, SDC2, PHETA2, GPHA2, GALNT13, TOMM20L, POGK, KCNC3, CTDSP1, SAMD13, SLC35F3, SORD, ANKRD31, CLSTN1, PAPOLG, SP2, HEBP1, SERTAD2, IRX5, CMC1, TRIM52, TTC5, BPNT1, OPLAH, CYP2C18, IFNA13, CXCR3, TTC9B, KIR2DS4, KRT20, ATP6V1G2, FCN1, MSL2, TMCC3, AGPS, H1-4, TLR3, PET100, FANK1, BEX1, KRTAP10-2, STK31, AURKAIP1, MBLAC2, BTBD6, MC5R, SLURP1, TRAPPC9, RYR2, CD200R1L, IL1RAP, OR6C65

Column: Table_1.xlsx-DEG_IDH-Unnamed_136
Caption: study, we select the top 10, 20, 30, 50, 100, and 150 DERs (see **Supplementary Table 1**)  Click here for additional data file
Genes (63): POLA1, SMC1A, IFRD1, MEOX2, SERTAD2, ARHGAP42, OPLAH, CENPU, PCNA, TLR3, PAPOLG, TRIM52, TGFBR3L, TDRD12, CTDSP1, CPEB1, TRAPPC9, SLC36A2, GRIN2A, OR6C65, AK7, CMC1, CAB39, AKNAD1, KDM1A, WFDC8, FANK1, C1orf74, TMEM204, CYP2C18, PAF1, LAS1L, OTUB1, PLTP, TP73, SLURP1, SORD, RBM46, MFAP1, GPR68, OXA1L, C18orf32, DYNLRB1, TTC9B, SEC14L6, MLN, DEFB127, BPNT1, AGPS, APH1B, DPP6, DONSON, ATP1B3, RTL8C, TMCC3, ANKRD31, FABP12, TOMM20L, FCN1, SMPX, DYM, NDN, KCNC3

Column: Table_1.xlsx-DEG_IDH-Unnamed_137
Caption: study, we select the top 10, 20, 30, 50, 100, and 150 DERs (see **Supplementary Table 1**)  Click here for additional data file
Genes (67): VTN, GPSM2, DYM, DEFB127, OPLAH, GPR68, SLC36A2, APH1B, MLN, PTK2B, RELCH, KCNC3, CYP2C18, EXTL3, DPP6, IFNA13, FXYD7, CTDSP1, TMEM203, CD200R1L, PHETA2, FOXN3, ARHGAP42, VHL, OR6C65, ATP1B3, SAMD13, PAPOLG, HEBP1, MCC, FAP, CCER1, PCNA, CYP2S1, FAM184B, BARX1, FCN1, CXCL8, PET100, INTS1, GCA, KIR2DS4, TMEM132A, TGFBR3L, USP20, RYR2, CMC1, MEOX2, IL1RAP, DICER1, MGST2, MFAP1, SORD, GPHA2, SLC35F3, FABP12, RBM46, PAF1, LAS1L, MRPS27, ARPC2, KRTAP10-2, RAB40A, TMEM204, SP2, C18orf21, WFDC8

Column: Table_1.xlsx-DEG_IDH-Unnamed_138
Caption: study, we select the top 10, 20, 30, 50, 100, and 150 DERs (see **Supplementary Table 1**)  Click here for additional data file
Genes (67): GPR68, SKIC3, MCC, BPNT1, MGST2, GPSM2, RBM46, CTDSP1, KIR2DS4, TUT4, SERTAD2, MEOX2, AKNAD1, APH1B, SMPX, CSF1R, ASAH2B, CYP2C18, BTBD6, SMC1A, ATP1B3, FABP12, OXA1L, C18orf21, ICAM2, POGK, PRMT2IP, PAPOLG, SMG1, CXCR3, OR6C65, CMC1, DPP6, RAB40A, HEBP1, PAF1, DYNLRB1, PCNA, USP20, SLC35F3, AURKAIP1, IL1RAP, SAMD13, DYM, TGFBR3L, CENPU, FOXN3, NBEA, CHRDL2, KDM1A, AGPS, PTK2B, CDH6, TPD52L3, ARHGAP42, NUF2, TMCC3, EFCAB8, APOL1, PLTP, FBXO39, SMYD5, KIF3B, PKP1, TMEM203, KCNC3, BEX1

Column: Table_1.xlsx-DEG_IDH-Unnamed_139
Caption: study, we select the top 10, 20, 30, 50, 100, and 150 DERs (see **Supplementary Table 1**)  Click here for additional data file
Genes (68): SDC2, C18orf32, SQLE, AGPS, TTC9B, TMCC3, CXCR3, BARX1, STK31, GPR68, FXYD7, HERPUD1, ATP6V1G2, TUT4, DYNLRB1, NBEA, TP73, MLN, MCC, FAM184B, IFRD1, HAPSTR1, BTBD6, RBM46, H1-10, PAPOLG, BPNT1, OR51L1, RTL8C, SKIC3, IFNA14, IFNA13, CMC1, AURKAIP1, ZNF226, MC5R, TAS1R1, DEFB127, LAS1L, KCNC3, MAGI1, PAF1, POLR2L, MEOX2, TGFBR3L, TMEM204, DICER1, CAB39, GPSM2, TTC5, PPP1R42, CD200R1L, APH1B, SOX3, OR2J2, PET100, KIF3B, CUL5, ASAH2B, OPLAH, PTK2B, KRTAP10-2, DYM, ZNF572, CENPU, LRRC2, KRT20, SMG1

Column: Table_1.xlsx-DEG_IDH-Unnamed_140
Caption: study, we select the top 10, 20, 30, 50, 100, and 150 DERs (see **Supplementary Table 1**)  Click here for additional data file
Genes (66): KRT20, AGPS, KCNC3, EXTL3, DYNLRB1, RAB40A, FABP12, CYP2C18, MEOX2, STK31, WSCD1, SV2C, LAS1L, PLTP, HEBP1, SEC14L6, SERTAD2, DPP6, GPR68, USP20, ICAM2, OPLAH, PET100, TPD52L3, CDC25C, NUF2, FCN1, TP73, SDC2, HNRNPA3, RTBDN, SMPX, CDH1, FOXN1, C1orf74, BTBD6, TMCC3, HMGCL, ATP1B3, CMC1, H1-10, PCNA, IFNA14, BPNT1, AURKAIP1, SOX3, ZNF226, FBXO39, APH1B, GPT2, EEFSEC, NBEA, TMEM203, TCEANC, TDRD12, DONSON, MLN, ZNF572, FOXN3, FAM184B, SLC35F3, SP2, RAD17, OR6C65, CHRDL2, PAF1

Column: Table_1.xlsx-DEG_IDH-Unnamed_141
Caption: study, we select the top 10, 20, 30, 50, 100, and 150 DERs (see **Supplementary Table 1**)  Click here for additional data file
Genes (63): PCNA, SLC35F3, LAS1L, ATP6V1G2, TMEM204, TTC5, EEFSEC, NUF2, OXA1L, RAB40A, GABRE, MRPS18C, GPR68, CMC1, RAD17, MCC, SOX3, KDM1A, PTK2B, DICER1, WFDC8, DPP6, DNASE1L1, ATP1B3, FAM184B, BTBD6, SLC35C1, C1orf74, ARHGAP42, TMEM70, TDRD12, KRTAP10-2, CDC25C, CUL5, ANKRD31, EXTL3, TMEM203, PLTP, AURKAIP1, CAB39, BEX1, MBLAC2, KCNJ5, LRRC2, TMEM132A, HMGCL, TTC9B, CTDSP1, OR6C65, TP73, IFNA13, MFAP1, CD200R1L, USP20, ERO1A, EML4, LDHA, SMPX, GPSM2, FOXN3, PKP1, KCNC3, MGST2

Column: Table_1.xlsx-DEG_IDH-Unnamed_142
Caption: study, we select the top 10, 20, 30, 50, 100, and 150 DERs (see **Supplementary Table 1**)  Click here for additional data file
Genes (61): IFNA13, TP73, AKNAD1, EVA1B, SP2, TMEM204, TMCC3, PLEKHM2, FANK1, MRPS27, GPHA2, VTN, H1-4, ZNF226, PLTP, ERO1A, PAPOLG, TRAPPC9, WFDC8, CHRDL2, IFRD1, HNRNPA3, IDI2, CTDSP1, SOX3, IRX5, CAB39, CDC25C, TDRD12, BPNT1, PRMT2IP, ATP1B3, SKIC3, OTUB1, TOMM20L, AGPS, DPP6, AURKAIP1, OPLAH, APH1B, DNASE1L1, MGST2, FCN1, FOXN3, CYP2S1, SEC14L2, PSMC3IP, CMC1, ARHGAP42, TGFBR3L, DYNLRB1, CD200R1L, PAF1, KCNC3, RBM46, FAM184B, NUF2, DYM, TPD52L3, GPSM2, OR6C65

Column: Table_1.xlsx-DEG_IDH-Unnamed_143
Caption: study, we select the top 10, 20, 30, 50, 100, and 150 DERs (see **Supplementary Table 1**)  Click here for additional data file
Genes (60): KRTAP10-2, BARX1, PTK2B, HNRNPA3, PLEKHM2, SAMD13, MGST2, FOXN1, FOXN3, TCEANC, USP17L8, SLC35F3, SMPX, FANK1, TGFBR3L, MCC, KCNC3, CMC1, CCER1, RBM46, EMP3, MLN, UTP11, IRX5, LRP8, FAM184B, ASAH2B, PKP1, GPHA2, TP73, CYP2C18, OPLAH, ATP1B3, PSMC3IP, AGPS, TRAPPC9, CRYM, FXYD7, GPSM2, GPR68, OR6C65, NUF2, TTC5, CTDSP1, CHRDL2, TMCC3, MEOX2, H1-4, IFNA14, USP20, ZNF572, RTL8C, DDX50, TMEM70, EEFSEC, EXTL3, EFCAB8, NDN, STK31, VHL

Column: Table_1.xlsx-DEG_IDH-Unnamed_144
Caption: study, we select the top 10, 20, 30, 50, 100, and 150 DERs (see **Supplementary Table 1**)  Click here for additional data file
Genes (58): TP73, CCER1, ATP6V1G2, PLEKHM2, SQLE, EFCAB8, TMCC3, IFNA14, ATP1B3, GPHA2, HEBP1, ASAH2B, WDR49, DYM, SORD, PAF1, TMEM204, LAS1L, PLTP, VHL, PET100, MEOX2, DPP6, SLC34A2, TTC9B, CPLANE2, KRTAP10-2, PAPOLG, SERTAD2, H1-10, OR6C65, OPLAH, OXA1L, ZNF34, USP20, TRAPPC9, CYP2C18, MCC, ARHGAP42, DNASE1L1, FAM184B, ARPC2, CD200R1L, MLN, PCNA, CSF1R, MGST2, UBE2C, BTBD6, HERPUD1, FOXN3, AURKAIP1, APH1B, SMG1, NUF2, PTK2B, ZNF226, GPR68

Column: Table_1.xlsx-DEG_IDH-Unnamed_145
Caption: study, we select the top 10, 20, 30, 50, 100, and 150 DERs (see **Supplementary Table 1**)  Click here for additional data file
Genes (69): OXA1L, TMEM132A, ERO1A, ATP1B3, CD200R1L, SLC35F3, ZNF226, PHETA2, SORD, C11orf42, FAP, BTBD6, TGFBR3L, HAPLN1, LAS1L, ZFAND6, PLTP, CENPU, CRYM, WDR49, EFCAB8, GPR68, CXCL8, TMEM204, IFNA13, EML2, DPP6, GPSM2, SEMA3F, MEOX2, AURKAIP1, KCNC3, C18orf21, GPHA2, KIF3B, FOXN3, PAPOLG, BPNT1, CSF1R, IFRD1, HNRNPA3, PRAMEF9, MC5R, CDC25C, HLA-DMA, EEFSEC, CHRDL2, PTH, WFDC8, TOMM20L, HEBP1, SV2C, SAMD13, PAF1, AGPS, SEL1L2, IRX5, H1-4, RBM46, PCDHB7, ARHGAP42, LRRC2, MFAP1, OR6C65, APH1B, DNASE1L1, LRP8, H1-10, MRPS18C

Column: Table_1.xlsx-DEG_IDH-Unnamed_146
Caption: study, we select the top 10, 20, 30, 50, 100, and 150 DERs (see **Supplementary Table 1**)  Click here for additional data file
Genes (61): DYM, SERTAD2, MAGI1, PLTP, CPLANE2, SEC14L6, RAD17, TMEM132A, QRSL1, SKIC3, C1orf74, TDRD12, KCNC3, ZBED1, HMGCL, OXA1L, FAM184B, TP73, MEOX2, CPEB1, MCC, DONSON, DNASE1L1, CXCL8, EML4, LAS1L, FOXN3, POGK, GPSM2, ALG6, ANKRD31, ZNF572, EVA1B, LRRC2, KRTAP9-7, PAPOLG, CENPU, FBXO39, TCEANC, CYP2C18, APH1B, DYNLRB1, FAP, TTC9B, FCN1, EMP3, SOX3, PRMT2IP, SLC35F3, HNRNPA3, MC5R, TTC5, ATP1B3, ARHGAP42, PTK2B, TLR3, SORD, SMG1, MLN, ATP6V1G2, TIGD4

Column: Table_1.xlsx-DEG_IDH-Unnamed_147
Caption: study, we select the top 10, 20, 30, 50, 100, and 150 DERs (see **Supplementary Table 1**)  Click here for additional data file
Genes (66): MGST2, WDR49, SORD, OPLAH, LAS1L, PTK2B, CHRDL2, ATP1B3, TMEM70, BARX1, HNRNPA3, MAP6, RBM46, LRRC2, BPNT1, TIMM10, CSF1R, SV2C, MLN, IL1RAP, TP53TG3C, TCEANC, RTL8C, EXTL3, CDC25C, BTBD6, RTBDN, ATP6V1G2, ERO1A, TMCC3, KRT20, KCNC3, IRX5, NBEA, CLSTN1, NDN, FAM184B, KIF3B, OR6C65, IFNA14, MAGI1, TGFBR3L, DYM, TOMM20L, FABP12, GPHA2, CDH6, CLINT1, DNAI1, RYR2, CD200R1L, OR51L1, DICER1, H1-4, STK31, OXA1L, DPP6, TTC9B, FOXN3, APH1B, NUF2, CPEB1, AKNAD1, TP73, CYP2C18, HEBP1

Column: Table_1.xlsx-DEG_IDH-Unnamed_148
Caption: study, we select the top 10, 20, 30, 50, 100, and 150 DERs (see **Supplementary Table 1**)  Click here for additional data file
Genes (66): PTK2B, NUF2, TMEM204, IFRD1, ZNF572, HMGCL, CMC1, MCC, SAMD13, RTBDN, MBLAC2, TMCC3, IFNA14, HEBP1, BARX1, OXA1L, DEFB127, FOXN1, MRPS18C, EVA1B, ICAM2, SEL1L2, OTUB1, GPHA2, TUT4, RBM46, TTC5, GPR68, SERTAD2, RAB40A, KRTAP10-2, MC5R, BRSK2, CDH6, PRMT2IP, SEC14L2, SV2C, FOXN3, KCNC3, ZNF226, IRX5, FABP12, KCNJ5, TTC9B, FAM184B, CD200R1L, CTDSP1, SQLE, PAPOLG, OPLAH, DPP6, ATP6V1G2, TMEM203, CHRDL2, DYM, BPNT1, H1-4, MEOX2, POGK, SLC35F3, C11orf42, DNASE1L1, TMEM70, CENPU, TRAPPC9, INTS1

Column: Table_1.xlsx-DEG_IDH-Unnamed_149
Caption: study, we select the top 10, 20, 30, 50, 100, and 150 DERs (see **Supplementary Table 1**)  Click here for additional data file
Genes (67): MEOX2, PLTP, SERTAD2, KRTAP10-2, GCA, AURKAIP1, CENPU, KIF3B, IFNA13, DPP6, SV2C, DYM, OTUB1, FAM184B, ARHGAP42, TTC5, SORD, MAD2L1, EFNA1, IFRD1, LAS1L, RAD17, CD200R1L, C11orf42, HNRNPA3, SMYD5, IRX5, PCNA, C18orf21, BPNT1, TPD52L3, OR51L1, EFCAB8, TGFBR3L, TMCC3, RAB40A, DICER1, KCNC3, GPSM2, ZNF226, FOXN3, PTK2B, ICAM2, USP20, SKIC3, LRP8, TTC9B, SLC35F3, PRMT2IP, ANKRD1, ZNF572, PAF1, FCN1, ATP1B3, ERO1A, APH1B, HEBP1, SQLE, OR6C65, SMC1A, CMC1, OPLAH, KDM1A, DYNLRB1, MRPS27, EXTL3, STK31

Column: Table_1.xlsx-DEG_IDH-Unnamed_150
Caption: study, we select the top 10, 20, 30, 50, 100, and 150 DERs (see **Supplementary Table 1**)  Click here for additional data file
Genes (67): EXTL3, C18orf32, NMNAT1, FANK1, SKIC3, TTC5, DICER1, SERTAD2, SLC34A2, FCN1, SV2C, ZFAND6, SDC2, MT1A, TMCC3, DNASE1L1, MFAP1, PKP1, DPP6, MGST2, MEOX2, BTBD6, SEMA3F, MCC, NUF2, C1orf74, AURKAIP1, IFNA13, TP73, PRMT2IP, STK31, MBLAC2, USP20, RBM46, ICAM2, LAS1L, FOXN3, KIR2DS4, TMEM204, RTBDN, FOXN1, HNRNPA3, RAD17, SLC36A2, TTC9B, SORD, TOMM20L, PAF1, CCER1, RAB40A, KRTAP9-7, PAPOLG, TRAPPC9, MC5R, SAMD13, MRPS27, DNAI1, OR51L1, CMC1, ATP1B3, CDC25C, IFRD1, WFDC8, EMP3, POLA1, HEBP1, OPLAH
